Paper: PMC6854708 (part 7 of 17)
Source: Rummagene, which extracts columns of genes from supplementary tables. Genes are given as human symbols even where the study used another organism, and not in the table's order.

Column: 12920_2019_586_MOESM8_ESM.xlsx-gene_by_patient-Unnamed_436
Caption: different sizes of differentially expressed genes for different patients (Fig. 4a and Additional file **8**)  Additional file 8: Table S7. IDASeq analysis
Genes (11): ACTBL2, MGAT4C, GAS7, ADAMTS20, ETNPPL, UTY, ANXA1, PDZRN3, FH, DCLRE1C, HECW1

Column: 12920_2019_586_MOESM8_ESM.xlsx-gene_by_patient-Unnamed_437
Caption: different sizes of differentially expressed genes for different patients (Fig. 4a and Additional file **8**)  Additional file 8: Table S7. IDASeq analysis
Genes (11): SELL, CREG1, ARHGAP25, TRAF3IP2, TAGLN, AGXT2, CD52, RGS2, ZBED3, MPDZ, ALS2CL

Column: 12920_2019_586_MOESM8_ESM.xlsx-gene_by_patient-Unnamed_438
Caption: different sizes of differentially expressed genes for different patients (Fig. 4a and Additional file **8**)  Additional file 8: Table S7. IDASeq analysis
Genes (11): KRT20, SOCS1, PAIP2B, COL6A3, SLC34A2, IMP3, FPR3, MTARC1, WWC1, MTX3, LEPR

Column: 12920_2019_586_MOESM8_ESM.xlsx-gene_by_patient-Unnamed_439
Caption: different sizes of differentially expressed genes for different patients (Fig. 4a and Additional file **8**)  Additional file 8: Table S7. IDASeq analysis
Genes (11): RERGL, KCND3, SLC38A9, GPD1, SLC44A2, FCGR3A, ANKRD1, LIN7A, PTPRB, CD81, AGR2

Column: 12920_2019_586_MOESM8_ESM.xlsx-gene_by_patient-Unnamed_440
Caption: different sizes of differentially expressed genes for different patients (Fig. 4a and Additional file **8**)  Additional file 8: Table S7. IDASeq analysis
Genes (10): RND3, CYP8B1, GNG2, CDK18, PMP22, ATP10A, ST6GALNAC5, SELENOW, MPDZ, UTP15

Column: 12920_2019_586_MOESM8_ESM.xlsx-gene_by_patient-Unnamed_441
Caption: different sizes of differentially expressed genes for different patients (Fig. 4a and Additional file **8**)  Additional file 8: Table S7. IDASeq analysis
Genes (11): BRAT1, CCN4, LACTB2, TYRO3, EGR3, TMEM67, SLC25A36, ALDH2, CSF2RB, EMID1, WIPF2

Column: 12920_2019_586_MOESM8_ESM.xlsx-gene_by_patient-Unnamed_442
Caption: different sizes of differentially expressed genes for different patients (Fig. 4a and Additional file **8**)  Additional file 8: Table S7. IDASeq analysis
Genes (11): HOXB4, NAPRT, SUPT3H, TRIM36, CD163L1, TNFSF15, CMAS, GPRC5B, LCP1, MARVELD1, LYVE1

Column: 12920_2019_586_MOESM8_ESM.xlsx-gene_by_patient-Unnamed_443
Caption: different sizes of differentially expressed genes for different patients (Fig. 4a and Additional file **8**)  Additional file 8: Table S7. IDASeq analysis
Genes (11): DLG3, CFHR3, SDK1, CDCA2, GPR176, SELL, H6PD, ALDH1B1, UBXN2B, RGS16, VCF1

Column: 12920_2019_586_MOESM8_ESM.xlsx-gene_by_patient-Unnamed_444
Caption: different sizes of differentially expressed genes for different patients (Fig. 4a and Additional file **8**)  Additional file 8: Table S7. IDASeq analysis
Genes (11): CYP7B1, CHST11, IL1RAP, TCF24, NDUFAF6, THRSP, GALNT17, C1QB, CSF1R, PDGFC, KNG1

Column: 12920_2019_586_MOESM8_ESM.xlsx-gene_by_patient-Unnamed_445
Caption: different sizes of differentially expressed genes for different patients (Fig. 4a and Additional file **8**)  Additional file 8: Table S7. IDASeq analysis
Genes (11): STXBP4, DOCK2, TRIM45, CPVL, MYO9B, SHANK3, LIF, PHKA1, FXYD1, DUSP1, CYP2J2

Column: 12920_2019_586_MOESM8_ESM.xlsx-gene_by_patient-Unnamed_446
Caption: different sizes of differentially expressed genes for different patients (Fig. 4a and Additional file **8**)  Additional file 8: Table S7. IDASeq analysis
Genes (11): RCSD1, SLC25A42, DSC2, TBX2, EXOC3L4, RGS3, BORA, ITPR1, TOMM40L, CD38, CSMD2

Column: 12920_2019_586_MOESM8_ESM.xlsx-gene_by_patient-Unnamed_447
Caption: different sizes of differentially expressed genes for different patients (Fig. 4a and Additional file **8**)  Additional file 8: Table S7. IDASeq analysis
Genes (11): ISL2, SRD5A1, MGAT5, MUC19, RERG, GUCY1A2, SLC25A33, F11, ZNF483, PAEP, SAMD3

Column: 12920_2019_586_MOESM8_ESM.xlsx-gene_by_patient-Unnamed_448
Caption: different sizes of differentially expressed genes for different patients (Fig. 4a and Additional file **8**)  Additional file 8: Table S7. IDASeq analysis
Genes (11): HSD17B7, PTP4A3, ZFP41, COLGALT1, TOB1, SLC16A4, ECI2, EPB41L4A, MYH14, ENC1, OLFML3

Column: 12920_2019_586_MOESM8_ESM.xlsx-gene_by_patient-Unnamed_449
Caption: different sizes of differentially expressed genes for different patients (Fig. 4a and Additional file **8**)  Additional file 8: Table S7. IDASeq analysis
Genes (11): MYO1A, NOTUM, F8, FAH, PGGHG, MST1R, SPN, OLFM1, APLNR, PTGS1, PHLDB1

Column: 12920_2019_586_MOESM8_ESM.xlsx-gene_by_patient-Unnamed_450
Caption: different sizes of differentially expressed genes for different patients (Fig. 4a and Additional file **8**)  Additional file 8: Table S7. IDASeq analysis
Genes (11): TSKU, ENDOD1, DCDC2, IRF1, KCNK2, FGF13, CARMIL1, EVC, GTSE1, ZNF816, KIFC2

Column: 12920_2019_586_MOESM8_ESM.xlsx-gene_by_patient-Unnamed_451
Caption: different sizes of differentially expressed genes for different patients (Fig. 4a and Additional file **8**)  Additional file 8: Table S7. IDASeq analysis
Genes (10): MAT1A, SPRYD4, PPL, SERTAD2, PON3, NPL, NR4A1, CEP128, S1PR3, ANKRD50

Column: 12920_2019_586_MOESM8_ESM.xlsx-gene_by_patient-Unnamed_452
Caption: different sizes of differentially expressed genes for different patients (Fig. 4a and Additional file **8**)  Additional file 8: Table S7. IDASeq analysis
Genes (11): GIMAP8, DIMT1, AGPAT2, ARHGEF10, BICDL1, NIT2, IKZF3, MMP2, AQP9, PAQR9, OIT3

Column: 12920_2019_586_MOESM8_ESM.xlsx-gene_by_patient-Unnamed_453
Caption: different sizes of differentially expressed genes for different patients (Fig. 4a and Additional file **8**)  Additional file 8: Table S7. IDASeq analysis
Genes (11): SLC35F6, KLF10, RASSF2, GPR180, ANXA6, GPRIN2, PRKG1, MLLT3, KANK4, GPNMB, ANOS1

Column: 12920_2019_586_MOESM8_ESM.xlsx-gene_by_patient-Unnamed_454
Caption: different sizes of differentially expressed genes for different patients (Fig. 4a and Additional file **8**)  Additional file 8: Table S7. IDASeq analysis
Genes (11): RANBP6, CYP4A22, PRTG, NAT2, CD226, SLIT3, HYDIN, GJB2, THBS2, MST1, PI4K2B

Column: 12920_2019_586_MOESM8_ESM.xlsx-gene_by_patient-Unnamed_455
Caption: different sizes of differentially expressed genes for different patients (Fig. 4a and Additional file **8**)  Additional file 8: Table S7. IDASeq analysis
Genes (11): ZNF827, CRTAP, RSPO3, DCLK1, FSTL1, CRISPLD2, LRRC31, MYCL, C1S, SEMA4D, EXPH5

Column: 12920_2019_586_MOESM8_ESM.xlsx-gene_by_patient-Unnamed_456
Caption: different sizes of differentially expressed genes for different patients (Fig. 4a and Additional file **8**)  Additional file 8: Table S7. IDASeq analysis
Genes (11): GUCA2A, ZNF214, CCN6, SOWAHC, PDZK1IP1, GBP4, NIBAN2, F13A1, SLC22A11, THBS3, TMEM154

Column: 12920_2019_586_MOESM8_ESM.xlsx-gene_by_patient-Unnamed_457
Caption: different sizes of differentially expressed genes for different patients (Fig. 4a and Additional file **8**)  Additional file 8: Table S7. IDASeq analysis
Genes (11): C12orf75, ENG, TUSC3, NPPB, NLGN2, CCL28, MRPL24, HSD11B2, SLC30A1, RRAGB, SLC71A2

Column: 12920_2019_586_MOESM8_ESM.xlsx-gene_by_patient-Unnamed_458
Caption: different sizes of differentially expressed genes for different patients (Fig. 4a and Additional file **8**)  Additional file 8: Table S7. IDASeq analysis
Genes (11): STC2, TLCD4, SEMA6A, MUC13, MBL2, DMGDH, TNC, FREM2, PRSS1, PAQR8, CDH11

Column: 12920_2019_586_MOESM8_ESM.xlsx-gene_by_patient-Unnamed_459
Caption: different sizes of differentially expressed genes for different patients (Fig. 4a and Additional file **8**)  Additional file 8: Table S7. IDASeq analysis
Genes (11): EIF1AY, ZNF66, SEPTIN6, LAMC3, SH3BGRL2, FLT3, RERG, ADAMTS10, PDIA5, ADGRE5, NEURL1B

Column: 12920_2019_586_MOESM8_ESM.xlsx-gene_by_patient-Unnamed_460
Caption: different sizes of differentially expressed genes for different patients (Fig. 4a and Additional file **8**)  Additional file 8: Table S7. IDASeq analysis
Genes (10): ZNF493, C1QTNF3, MRPL57, UBAC2, ARMCX2, PTHLH, CNN1, GPD1, RP1, CFHR4

Column: 12920_2019_586_MOESM8_ESM.xlsx-gene_by_patient-Unnamed_461
Caption: different sizes of differentially expressed genes for different patients (Fig. 4a and Additional file **8**)  Additional file 8: Table S7. IDASeq analysis
Genes (11): OBSCN, MNMIP1, GRAMD1B, PPARGC1B, TCAF2, CDKN1C, MS4A7, EPHA2, ESPL1, EPB41L1, RGS4

Column: 12920_2019_586_MOESM8_ESM.xlsx-gene_by_patient-Unnamed_462
Caption: different sizes of differentially expressed genes for different patients (Fig. 4a and Additional file **8**)  Additional file 8: Table S7. IDASeq analysis
Genes (10): VAV3, NRXN1, DYNC2H1, RIC8B, PDE3A, IGF2, EXPH5, IL17RD, POLQ, HOXB3

Column: 12920_2019_586_MOESM8_ESM.xlsx-gene_by_patient-Unnamed_463
Caption: different sizes of differentially expressed genes for different patients (Fig. 4a and Additional file **8**)  Additional file 8: Table S7. IDASeq analysis
Genes (11): VEPH1, PDE4D, UPB1, DTWD2, RAB12, REEP1, IRF4, ATP5PF, AOAH, TUB, ID1

Column: 12920_2019_586_MOESM8_ESM.xlsx-gene_by_patient-Unnamed_464
Caption: different sizes of differentially expressed genes for different patients (Fig. 4a and Additional file **8**)  Additional file 8: Table S7. IDASeq analysis
Genes (11): NEMP2, LAMP5, SLC25A24, SLC2A8, RWDD2B, HSPG2, ZNF862, SLC37A2, CCDC28B, EFS, WLS

Column: 12920_2019_586_MOESM8_ESM.xlsx-gene_by_patient-Unnamed_465
Caption: different sizes of differentially expressed genes for different patients (Fig. 4a and Additional file **8**)  Additional file 8: Table S7. IDASeq analysis
Genes (11): DAPP1, HES4, TBC1D14, TM6SF2, DCXR, CCN5, TGFB2, EYS, PDGFRA, EEIG1, ABCA7

Column: 12920_2019_586_MOESM8_ESM.xlsx-gene_by_patient-Unnamed_466
Caption: different sizes of differentially expressed genes for different patients (Fig. 4a and Additional file **8**)  Additional file 8: Table S7. IDASeq analysis
Genes (11): FHIP1B, CACNA1D, FGL2, G6PC1, ANTXR2, DOCK11, WEE1, ELF4, PEX3, MRAS, ADAM12

Column: 12920_2019_586_MOESM8_ESM.xlsx-gene_by_patient-Unnamed_467
Caption: different sizes of differentially expressed genes for different patients (Fig. 4a and Additional file **8**)  Additional file 8: Table S7. IDASeq analysis
Genes (10): FAM13A, GRIN2D, CLEC12A, N4BP2, ASPG, VTCN1, NCMAP, RHOH, SNCG, OTUB2

Column: 12920_2019_586_MOESM8_ESM.xlsx-gene_by_patient-Unnamed_468
Caption: different sizes of differentially expressed genes for different patients (Fig. 4a and Additional file **8**)  Additional file 8: Table S7. IDASeq analysis
Genes (11): SLC25A37, PRKAG2, DAPK1, TGFBR2, GFM2, MNDA, GRM5, LRP1B, EBF4, APOA5, CCR5

Column: 12920_2019_586_MOESM8_ESM.xlsx-gene_by_patient-Unnamed_469
Caption: different sizes of differentially expressed genes for different patients (Fig. 4a and Additional file **8**)  Additional file 8: Table S7. IDASeq analysis
Genes (10): PARVG, CHAMP1, QDPR, IL18R1, FAM110B, CCDC71L, MOXD1, TLK2, LACTB2, C1QC

Column: 12920_2019_586_MOESM8_ESM.xlsx-gene_by_patient-Unnamed_470
Caption: different sizes of differentially expressed genes for different patients (Fig. 4a and Additional file **8**)  Additional file 8: Table S7. IDASeq analysis
Genes (11): NTS, TRIM2, ALDH1A2, ENOX1, CYTIP, CDC42EP3, GPALPP1, AGR2, ETNK2, PRCP, PANX2

Column: 12920_2019_586_MOESM8_ESM.xlsx-gene_by_patient-Unnamed_471
Caption: different sizes of differentially expressed genes for different patients (Fig. 4a and Additional file **8**)  Additional file 8: Table S7. IDASeq analysis
Genes (11): TNIP2, NT5C, KIF1A, TMEM150C, FCN2, CLDN18, ANLN, TMEM132E, FAM174A, GJC1, IGDCC4

Column: 12920_2019_586_MOESM8_ESM.xlsx-gene_by_patient-Unnamed_472
Caption: different sizes of differentially expressed genes for different patients (Fig. 4a and Additional file **8**)  Additional file 8: Table S7. IDASeq analysis
Genes (11): MN1, CTNND2, MFAP3L, ID3, CEBPD, ASF1A, DNAJB4, TSKU, RBMS3, THBD, SLC30A10

Column: 12920_2019_586_MOESM8_ESM.xlsx-gene_by_patient-Unnamed_473
Caption: different sizes of differentially expressed genes for different patients (Fig. 4a and Additional file **8**)  Additional file 8: Table S7. IDASeq analysis
Genes (11): MXRA8, FAM184A, ACSS3, SULF2, SCD5, SAPCD2, KCNK5, TSPAN33, KISS1, ASF1B, NPAS2

Column: 12920_2019_586_MOESM8_ESM.xlsx-gene_by_patient-Unnamed_474
Caption: different sizes of differentially expressed genes for different patients (Fig. 4a and Additional file **8**)  Additional file 8: Table S7. IDASeq analysis
Genes (11): PTPN22, ANO1, SALL4, KCNJ8, CTSG, ALDH7A1, PPDPF, HCLS1, IL18, PLEKHM1, NNT

Column: 12920_2019_586_MOESM8_ESM.xlsx-gene_by_patient-Unnamed_475
Caption: different sizes of differentially expressed genes for different patients (Fig. 4a and Additional file **8**)  Additional file 8: Table S7. IDASeq analysis
Genes (11): CYP4F22, SLC40A1, H2BC13, TJP2, CMTM4, ZHX2, SEMA3A, BCO2, ANOS1, PRSS23, ZNF493

Column: 12920_2019_586_MOESM8_ESM.xlsx-gene_by_patient-Unnamed_476
Caption: different sizes of differentially expressed genes for different patients (Fig. 4a and Additional file **8**)  Additional file 8: Table S7. IDASeq analysis
Genes (11): COL8A2, NIPAL1, CD99L2, C7, FAM114A2, FPR2, UNC13C, MCTP1, GALNT16, SLC5A11, BMPER

Column: 12920_2019_586_MOESM8_ESM.xlsx-gene_by_patient-Unnamed_477
Caption: different sizes of differentially expressed genes for different patients (Fig. 4a and Additional file **8**)  Additional file 8: Table S7. IDASeq analysis
Genes (11): FSIP2, IFIT5, MICAL1, RYR2, CAVIN1, RECK, STARD10, PNPLA3, CLEC5A, SLC1A3, FUT6

Column: 12920_2019_586_MOESM8_ESM.xlsx-gene_by_patient-Unnamed_478
Caption: different sizes of differentially expressed genes for different patients (Fig. 4a and Additional file **8**)  Additional file 8: Table S7. IDASeq analysis
Genes (11): DOCK10, ACSM5, PLEKHA7, HGFAC, KIF12, ADGRA3, MBLAC2, RGS17, ITPR2, SEMA3D, ZFTRAF1

Column: 12920_2019_586_MOESM8_ESM.xlsx-gene_by_patient-Unnamed_479
Caption: different sizes of differentially expressed genes for different patients (Fig. 4a and Additional file **8**)  Additional file 8: Table S7. IDASeq analysis
Genes (11): GLIPR2, RAI2, RIPOR2, RDH16, SLC26A3, AHNAK2, PRKCA, GNA15, TMEM170B, PLIN2, CFHR1

Column: 12920_2019_586_MOESM8_ESM.xlsx-gene_by_patient-Unnamed_480
Caption: different sizes of differentially expressed genes for different patients (Fig. 4a and Additional file **8**)  Additional file 8: Table S7. IDASeq analysis
Genes (10): PSAT1, IFT74, BAG3, GAB1, UAP1, CYP11A1, ITM2A, RCC1, TMC6, NNMT

Column: 12920_2019_586_MOESM8_ESM.xlsx-gene_by_patient-Unnamed_481
Caption: different sizes of differentially expressed genes for different patients (Fig. 4a and Additional file **8**)  Additional file 8: Table S7. IDASeq analysis
Genes (11): IGFBP7, ABCA10, COMP, FGD2, EPCAM, PER2, TMEM163, PADI3, CXCL11, CAMK2B, RASD1

Column: 12920_2019_586_MOESM8_ESM.xlsx-gene_by_patient-Unnamed_482
Caption: different sizes of differentially expressed genes for different patients (Fig. 4a and Additional file **8**)  Additional file 8: Table S7. IDASeq analysis
Genes (11): ACSF2, PHLDA1, ATP13A4, ISOC1, PRKG1, CXCL3, S100A6, RASSF8, MAP1LC3B, IFI27, SDK1

Column: 12920_2019_586_MOESM8_ESM.xlsx-gene_by_patient-Unnamed_483
Caption: different sizes of differentially expressed genes for different patients (Fig. 4a and Additional file **8**)  Additional file 8: Table S7. IDASeq analysis
Genes (11): KANSL3, PRMT6, PDE4D, FAT4, KRT17, BTN2A1, ABHD15, GPR34, TMEM71, MEOX1, SLCO2A1

Column: 12920_2019_586_MOESM8_ESM.xlsx-gene_by_patient-Unnamed_484
Caption: different sizes of differentially expressed genes for different patients (Fig. 4a and Additional file **8**)  Additional file 8: Table S7. IDASeq analysis
Genes (10): MEOX1, MOK, THAP1, SULT1E1, VGLL3, LMTK1, CARS2, BHLHE41, NEGR1, DENND10

Column: 12920_2019_586_MOESM8_ESM.xlsx-gene_by_patient-Unnamed_485
Caption: different sizes of differentially expressed genes for different patients (Fig. 4a and Additional file **8**)  Additional file 8: Table S7. IDASeq analysis
Genes (10): SLC29A2, C4A, GNB4, GSTM5, TUBD1, FGF7, SOWAHA, SLC2A5, RFWD3, ZNF568

Column: 12920_2019_586_MOESM8_ESM.xlsx-gene_by_patient-Unnamed_486
Caption: different sizes of differentially expressed genes for different patients (Fig. 4a and Additional file **8**)  Additional file 8: Table S7. IDASeq analysis
Genes (10): LIMS2, FGF14, COL28A1, KCNK5, POFUT4, SYTL1, ZNF605, PI15, MME, MPP7

Column: 12920_2019_586_MOESM8_ESM.xlsx-gene_by_patient-Unnamed_487
Caption: different sizes of differentially expressed genes for different patients (Fig. 4a and Additional file **8**)  Additional file 8: Table S7. IDASeq analysis
Genes (10): MX2, TTC1, LGALS1, ABCC6, RHOV, HLA-DRB5, HPN, AADACL2, VPS37B, FRMD6

Column: 12920_2019_586_MOESM8_ESM.xlsx-gene_by_patient-Unnamed_488
Caption: different sizes of differentially expressed genes for different patients (Fig. 4a and Additional file **8**)  Additional file 8: Table S7. IDASeq analysis
Genes (10): PLEKHA2, LSR, PAPPA, ACSM2A, ADGRA2, ZNF681, SMAD9, SV2A, SCAMP3, SYK

Column: 12920_2019_586_MOESM8_ESM.xlsx-gene_by_patient-Unnamed_489
Caption: different sizes of differentially expressed genes for different patients (Fig. 4a and Additional file **8**)  Additional file 8: Table S7. IDASeq analysis
Genes (10): IGSF10, PLAGL1, FUT1, CCNA2, MLIP, ASB13, GZMK, CNTN3, PCDH9, LAMA2

Column: 12920_2019_586_MOESM8_ESM.xlsx-gene_by_patient-Unnamed_490
Caption: different sizes of differentially expressed genes for different patients (Fig. 4a and Additional file **8**)  Additional file 8: Table S7. IDASeq analysis
Genes (9): PCSK5, TBX15, BNIP3, SACS, EHD4, TRIM10, EFHD2, FOS, APOL4

Column: 12920_2019_586_MOESM8_ESM.xlsx-gene_by_patient-Unnamed_491
Caption: different sizes of differentially expressed genes for different patients (Fig. 4a and Additional file **8**)  Additional file 8: Table S7. IDASeq analysis
Genes (10): NCEH1, GLIS3, ALDH1L1, NPY5R, JCAD, USP44, COX7B, STING1, APP, COX7B2

Column: 12920_2019_586_MOESM8_ESM.xlsx-gene_by_patient-Unnamed_492
Caption: different sizes of differentially expressed genes for different patients (Fig. 4a and Additional file **8**)  Additional file 8: Table S7. IDASeq analysis
Genes (10): TNC, CXCL1, NUDT13, ST6GAL1, SYTL2, PSPC1, APBB1IP, ZNF525, ODF2L, MYO7B

Column: 12920_2019_586_MOESM8_ESM.xlsx-gene_by_patient-Unnamed_493
Caption: different sizes of differentially expressed genes for different patients (Fig. 4a and Additional file **8**)  Additional file 8: Table S7. IDASeq analysis
Genes (10): IK, IL16, ZEB2, ADIRF, TMEM119, NALCN, PGLYRP2, KAT14, CYC1, LIMA1

Column: 12920_2019_586_MOESM8_ESM.xlsx-gene_by_patient-Unnamed_494
Caption: different sizes of differentially expressed genes for different patients (Fig. 4a and Additional file **8**)  Additional file 8: Table S7. IDASeq analysis
Genes (10): GLI2, LRRC20, MFGE8, INHBA, LUM, FAM133A, TFR2, PARP15, HOXA6, CTNNAL1

Column: 12920_2019_586_MOESM8_ESM.xlsx-gene_by_patient-Unnamed_495
Caption: different sizes of differentially expressed genes for different patients (Fig. 4a and Additional file **8**)  Additional file 8: Table S7. IDASeq analysis
Genes (10): SLC33A2, NFKBIZ, FGFR1, THEMIS, LDHB, CFAP221, GMCL1, AKNA, HILPDA, UBD

Column: 12920_2019_586_MOESM8_ESM.xlsx-gene_by_patient-Unnamed_496
Caption: different sizes of differentially expressed genes for different patients (Fig. 4a and Additional file **8**)  Additional file 8: Table S7. IDASeq analysis
Genes (10): TTR, STS, GRB7, SLCO3A1, BRCA1, TST, ZNF708, SLC43A3, RNF150, COL1A1

Column: 12920_2019_586_MOESM8_ESM.xlsx-gene_by_patient-Unnamed_497
Caption: different sizes of differentially expressed genes for different patients (Fig. 4a and Additional file **8**)  Additional file 8: Table S7. IDASeq analysis
Genes (9): CKMT2, PTPN7, OLFML2B, DDIT4, DHRS3, GALNT13, CDR2L, SAPCD2, CNOT11

Column: 12920_2019_586_MOESM8_ESM.xlsx-gene_by_patient-Unnamed_498
Caption: different sizes of differentially expressed genes for different patients (Fig. 4a and Additional file **8**)  Additional file 8: Table S7. IDASeq analysis
Genes (9): RNF4, MS4A4A, PIP4P2, FAR2, MERTK, GUCA1A, CD79A, PAQR5, ARHGAP25

Column: 12920_2019_586_MOESM8_ESM.xlsx-gene_by_patient-Unnamed_499
Caption: different sizes of differentially expressed genes for different patients (Fig. 4a and Additional file **8**)  Additional file 8: Table S7. IDASeq analysis
Genes (10): TCEAL3, CAV2, FAM180A, VSIG4, PDZK1, NLRP1, NNMT, GABRB3, NRBP2, C1orf162

Column: 12920_2019_586_MOESM8_ESM.xlsx-gene_by_patient-Unnamed_500
Caption: different sizes of differentially expressed genes for different patients (Fig. 4a and Additional file **8**)  Additional file 8: Table S7. IDASeq analysis
Genes (9): TLX1, LONRF2, GLRX2, HLA-DRB5, CMKLR1, GMNN, CXCL5, LILRB4, COXFA4L3

Column: 12920_2019_586_MOESM8_ESM.xlsx-gene_by_patient-Unnamed_501
Caption: different sizes of differentially expressed genes for different patients (Fig. 4a and Additional file **8**)  Additional file 8: Table S7. IDASeq analysis
Genes (10): TANC1, GPC4, COMP, FCRL5, MCM5, RAB3C, CXXC5, ABHD5, ZNF493, ADGRG1

Column: 12920_2019_586_MOESM8_ESM.xlsx-gene_by_patient-Unnamed_502
Caption: different sizes of differentially expressed genes for different patients (Fig. 4a and Additional file **8**)  Additional file 8: Table S7. IDASeq analysis
Genes (9): SLC16A10, ZDHHC13, TP53INP1, LEF1, GPX8, B3GALT5, NCS1, IRAK3, APOA1

Column: 12920_2019_586_MOESM8_ESM.xlsx-gene_by_patient-Unnamed_503
Caption: different sizes of differentially expressed genes for different patients (Fig. 4a and Additional file **8**)  Additional file 8: Table S7. IDASeq analysis
Genes (10): TYW2, PPARGC1A, CNTN3, PPP1R15A, ALOX5, EPHA3, CPXM2, CNPY3, ADAM12, PGM5

Column: 12920_2019_586_MOESM8_ESM.xlsx-gene_by_patient-Unnamed_504
Caption: different sizes of differentially expressed genes for different patients (Fig. 4a and Additional file **8**)  Additional file 8: Table S7. IDASeq analysis
Genes (10): CHRD, RUNX1T1, CFAP251, SLC25A30, COBL, ADAMTS10, PRXL2A, FCGR2A, PCDHA13, MCAM

Column: 12920_2019_586_MOESM8_ESM.xlsx-gene_by_patient-Unnamed_505
Caption: different sizes of differentially expressed genes for different patients (Fig. 4a and Additional file **8**)  Additional file 8: Table S7. IDASeq analysis
Genes (10): KCNRG, FCHO1, FETUB, ABCA9, SLC50A1, XRCC2, C6, ADAMTS5, SRRM3, KRT7

Column: 12920_2019_586_MOESM8_ESM.xlsx-gene_by_patient-Unnamed_506
Caption: different sizes of differentially expressed genes for different patients (Fig. 4a and Additional file **8**)  Additional file 8: Table S7. IDASeq analysis
Genes (10): RAPGEFL1, PCDHA12, FCER1A, SPARCL1, CLTRN, RDH5, MUC3A, MELTF, CMTM7, IL2RG

Column: 12920_2019_586_MOESM8_ESM.xlsx-gene_by_patient-Unnamed_507
Caption: different sizes of differentially expressed genes for different patients (Fig. 4a and Additional file **8**)  Additional file 8: Table S7. IDASeq analysis
Genes (10): TMEM273, PRXL2B, PPP2R2C, MCM10, SDC4, SELENOM, ANKRD65, SPIRE1, CKB, CSPG4

Column: 12920_2019_586_MOESM8_ESM.xlsx-gene_by_patient-Unnamed_508
Caption: different sizes of differentially expressed genes for different patients (Fig. 4a and Additional file **8**)  Additional file 8: Table S7. IDASeq analysis
Genes (10): SLC25A12, SGCB, SCRN1, TCEA2, MYL9, ZFPM1, ROBO3, SFN, ASAP3, DNASE1L3

Column: 12920_2019_586_MOESM8_ESM.xlsx-gene_by_patient-Unnamed_509
Caption: different sizes of differentially expressed genes for different patients (Fig. 4a and Additional file **8**)  Additional file 8: Table S7. IDASeq analysis
Genes (10): MAP3K13, AGMAT, DGKA, PLK1, NR4A1, ZNF311, DACT2, SPOCK2, STAMBPL1, NPR3

Column: 12920_2019_586_MOESM8_ESM.xlsx-gene_by_patient-Unnamed_510
Caption: different sizes of differentially expressed genes for different patients (Fig. 4a and Additional file **8**)  Additional file 8: Table S7. IDASeq analysis
Genes (10): FAM117B, LRP4, CXCL14, GALT, CXCL10, CENPE, GLIS3, P3H3, MYO10, LYPLAL1

Column: 12920_2019_586_MOESM8_ESM.xlsx-gene_by_patient-Unnamed_511
Caption: different sizes of differentially expressed genes for different patients (Fig. 4a and Additional file **8**)  Additional file 8: Table S7. IDASeq analysis
Genes (10): LIPG, CYP2S1, ITGB6, CXCL14, HEPH, GALNT15, RUNX2, TNFSF9, KLHL6, DTX3

Column: 12920_2019_586_MOESM8_ESM.xlsx-gene_by_patient-Unnamed_512
Caption: different sizes of differentially expressed genes for different patients (Fig. 4a and Additional file **8**)  Additional file 8: Table S7. IDASeq analysis
Genes (9): CIDEC, FAM169A, GAPT, IRS2, SPOCD1, LEAP2, ALDH1A2, KDR, ACAT1

Column: 12920_2019_586_MOESM8_ESM.xlsx-gene_by_patient-Unnamed_513
Caption: different sizes of differentially expressed genes for different patients (Fig. 4a and Additional file **8**)  Additional file 8: Table S7. IDASeq analysis
Genes (10): LTBP2, SLC44A2, ZNF486, HFM1, ENPP2, DIAPH3, ASF1B, TCEA1, NRP2, SDR42E1

Column: 12920_2019_586_MOESM8_ESM.xlsx-gene_by_patient-Unnamed_514
Caption: different sizes of differentially expressed genes for different patients (Fig. 4a and Additional file **8**)  Additional file 8: Table S7. IDASeq analysis
Genes (8): BCL7B, EVC2, ZNF623, NANS, SLC22A7, SYT11, AJUBA, ADA2

Column: 12920_2019_586_MOESM8_ESM.xlsx-gene_by_patient-Unnamed_515
Caption: different sizes of differentially expressed genes for different patients (Fig. 4a and Additional file **8**)  Additional file 8: Table S7. IDASeq analysis
Genes (9): EPCAM, RGS1, VAV3, GRK5, ZFHX4, CES2, ERCC5, ADA2, ARL14

Column: 12920_2019_586_MOESM8_ESM.xlsx-gene_by_patient-Unnamed_516
Caption: different sizes of differentially expressed genes for different patients (Fig. 4a and Additional file **8**)  Additional file 8: Table S7. IDASeq analysis
Genes (8): SEMA3A, MKNK2, CBLC, POU2AF2, PLCXD3, SLCO2B1, GDF15, LAPTM5

Column: 12920_2019_586_MOESM8_ESM.xlsx-gene_by_patient-Unnamed_517
Caption: different sizes of differentially expressed genes for different patients (Fig. 4a and Additional file **8**)  Additional file 8: Table S7. IDASeq analysis
Genes (9): SAMD4A, POU2AF3, SEMA6A, PPBP, VSIG4, TMEM61, CYYR1, TMEM161B, ISOC2

Column: 12920_2019_586_MOESM8_ESM.xlsx-gene_by_patient-Unnamed_518
Caption: different sizes of differentially expressed genes for different patients (Fig. 4a and Additional file **8**)  Additional file 8: Table S7. IDASeq analysis
Genes (9): SPINT1, ORMDL3, CXCL16, TMED3, MAP9, DDR1, FAM149A, ENPP1, RPL39L

Column: 12920_2019_586_MOESM8_ESM.xlsx-gene_by_patient-Unnamed_519
Caption: different sizes of differentially expressed genes for different patients (Fig. 4a and Additional file **8**)  Additional file 8: Table S7. IDASeq analysis
Genes (9): FAM20A, IFIT3, GSN, PLIN3, NADK2, ABCA7, TMC8, LYPD6, VGLL3

Column: 12920_2019_586_MOESM8_ESM.xlsx-gene_by_patient-Unnamed_520
Caption: different sizes of differentially expressed genes for different patients (Fig. 4a and Additional file **8**)  Additional file 8: Table S7. IDASeq analysis
Genes (9): FAP, LRRC66, NEBL, FIBIN, PRCP, PGCKA1, HTRA1, NPR2, TMPRSS11F

Column: 12920_2019_586_MOESM8_ESM.xlsx-gene_by_patient-Unnamed_521
Caption: different sizes of differentially expressed genes for different patients (Fig. 4a and Additional file **8**)  Additional file 8: Table S7. IDASeq analysis
Genes (9): ZNF14, TRAF3IP3, ITGBL1, MTARC1, ECE2, SH2D1A, ZNF329, ELF3, SBNO2
